Paper: PMC2361469
Gene lists read by software from the paper's tables and supplementary files (Rummagene). Names were converted to human gene symbols, whatever the organism studied; row order is not kept.

Column: 6604167a.nxml--Unnamed_0
Caption: with or without intracranial invasion have been performed three times (Figure 1). There were **3**  Overexpressed genes (>2-fold) in intracranial invasive NPC tissuesIL11PRDM4MNTVEGFCPIM2NAB2TPD52L2MMP9
Genes (8): IL11, MMP9, MNT, NAB2, PIM2, PRDM4, TPD52L2, VEGFC
